Gene lists read by software from the paper's tables and supplementary files (Rummagene). Names were converted to human gene symbols, whatever the organism studied; row order is not kept.

Genes (207): CXCL5, ACTN1, COL1A1, AHNAK, ZNF185, PI15, TNFRSF12A, SLC7A5, FCGR2A, APOD, AGRN, STIP1, STAT2, PTHLH, CA9, OLFML2A, ENO2, MMRN1, TACSTD2, ALDH3A1, COL6A3, ATP12A, ADRM1, HDGF, TFF3, AP2M1, ATP13A3, CLDN23, OXGR1, MYH9, CEACAM7, ITM2A, FSCN1, COL7A1, STARD4, SPP1, AQP5, NMB, THBS2, PTK6, YBX1, ODC1, CGN, CSPG4, COL5A3, IGFBP3, MUC20, ABCC5, IL36G, C1QTNF6, KPLCE, ERBB3, APOE, FLAD1, ICAM1, FOLR1, IL33, CFH, HP, HMGB2, CD109, VCAN, CTHRC1, FZD6, ASPN, LAMB3, MYO1B, GPC1, MMP11, PKP1, ITGB4, UCN2, KLHDC7B, MUC1, COL3A1, COL12A1, LGALS3, MMP1, PRRT3, PDPN, SERPINB1, HLA-A, MIF, GPRC5A, CLIC4, BGN, EPHA2, SLC38A2, MMP10, CHI3L1, MMP3, TFRC, IFITM1, COL4A2, EFNB1, ENO1, CLDN4, FUT6, AMIGO2, UBE2S, KNSTRN, ANXA1, CEP55, NME1, JAG1, LAMC2, SLPI, POSTN, THY1, COL5A1, OAS3, PHLDB2, CTSV, CCT3, CEACAM5, BICD2, UBE2C, ERBB2, COL16A1, TMPRSS2, SLC39A6, LRRC15, FAM3B, PLAUR, MCAM, STC2, SPARC, KRT75, TGFB1, SPHK1, COL10A1, TNNI2, TMPRSS11E, ATP1B3, PPP1R18, C1orf116, GAS2L1, ALOXE3, CXCL8, ZMYND10, GALNT12, SLC2A1, SLC38A5, MMP9, LOX, TMC5, C1orf74, LRG1, ZG16B, FSTL3, CAST, STEAP4, PLIN4, FHL1, DNAJC9, LY6K, LCN2, PPL, FST, ENAH, AEBP1, CLU, AQP3, ASPM, PLAU, ITGB1, CSF2, CRIP2, LGALS1, OGN, SPINK5, CLEC11A, SERPINE1, ADH1B, SORT1, NUCB2, SFRP1, ITGA3, GPRIN1, CDH3, BMP2, COL1A2, CLCA4, ZNF598, SCEL, LAMA3, PRC1, FUT2, PSCA, GLUL, MSN, GSN, LYZ, ANKRD35, ADH7, COL6A1, CDCA4, FLNA, SLC3A2, HOMER3, SLC16A1, ULBP2, PRSS27, IL6ST, PRAME, GLO1, ERVMER34-1
Column: 9089397.f1.docx-0-Gene_name
Caption: Table S1: genes differentially expressed in the TCGA and the GEO databases  Click here for additional data file

Genes (137): PLAUR, COL16A1, ATP1B3, SLC2A1, C1orf74, PTHLH, GPRIN1, STAT2, DNAJC9, COL3A1, MMP9, BICD2, KRT75, MIF, CDH3, ASPN, MMP1, GPC1, ODC1, MMP10, YBX1, UBE2S, CLEC11A, LAMA3, CA9, EFNB1, ACTN1, SLC3A2, PRC1, THY1, LRRC15, NME1, LGALS1, VCAN, SLC38A2, JAG1, CTHRC1, PKP1, SERPINE1, MYH9, GLO1, ENAH, KLHDC7B, CTSV, ENO1, FZD6, CXCL8, OAS3, STARD4, HOMER3, STIP1, CEP55, COL5A1, COL1A1, COL10A1, FSCN1, MCAM, CDCA4, AGRN, PHLDB2, MSN, ZNF598, BMP2, PI15, TFRC, TNFRSF12A, LY6K, ICAM1, IGFBP3, COL5A3, BGN, MYO1B, TGFB1, SPP1, CSF2, KNSTRN, COL6A1, AP2M1, LOX, ABCC5, PDPN, FSTL3, AEBP1, FLNA, IFITM1, NMB, LAMB3, SLC7A5, THBS2, COL7A1, IL36G, AMIGO2, COL4A2, PPP1R18, CCT3, SLC16A1, CHI3L1, CXCL5, POSTN, COL1A2, CSPG4, GAS2L1, ITGB4, CLIC4, SPHK1, KPLCE, ASPM, STC2, ITGB1, COL6A3, SLC38A5, OLFML2A, MMP11, HMGB2, ENO2, SPARC, PLAU, PRAME, SLC39A6, ULBP2, LAMC2, CD109, ERVMER34-1, HDGF, APOE, MMP3, ATP13A3, FLAD1, ALOXE3, UCN2, FCGR2A, C1QTNF6, ADRM1, FST, COL12A1, ITGA3, UBE2C
Column: 9089397.f2.docx-0-gene
Caption: Table S2: survival analyses of differentially expressed SMPs  Click here for additional data file

Paper: PMC9153386
